Paper: PMC7827270
Gene lists read by software from the paper's tables and supplementary files (Rummagene). Names were converted to human gene symbols, whatever the organism studied; row order is not kept.

Column: pharmaceutics-13-00075.nxml--Target_Genes
Caption: been associated with the modulation of pathways usually dysregulated in cancer, as described in **Table 2**  miRs improving sensitivity to 5-FU and L-OHP in colon cancer cell linesSp1DOT1LHsp27Not specifiedETS1, TGM2p50XIAPGDPD5SOD2TYMSBCL-2FOXM1HMGA2DPYD
Genes (8): FOXM1 XIAP HMGA2 GDPD5 DPYD SOD2 DOT1L TYMS
